Paper: PMC12061932
Source: Rummagene, which extracts columns of genes from supplementary tables. Genes are given as human symbols even where the study used another organism, and not in the table's order.

Column: DataSheet1.pdf-11-Name
Genes (6): S100A8 HBB CAMP S100A9 LCN2 GAPDH
